Source: Rummagene, which extracts columns of genes from supplementary tables. Genes are given as human symbols even where the study used another organism, and not in the table's order.

Genes (7): GJA1, STIM1, PTK2, PTH1R, MACF1, TRPV4, SPP1
Column: 41413_2022_Article_190.nxml--Molecule
Caption: system. All molecules and animal models discussed in this review are listed in Tables **1**  Mechanosensors reported by in vitro or in vivo studiesαvβ3β1CiliumCX43FAKMACF1OPNPTH1RPIEZO1/2STIM1TRPV4

Paper: PMC8857305
